Paper: PMC9727082
Source: Rummagene, which extracts columns of genes from supplementary tables. Genes are given as human symbols even where the study used another organism, and not in the table's order.

Column: Table_1.xls-Sheet1-Supplementary_Table_1
Caption: The list of senescence-related genes were collected from the CellAge database ( **Supplementary Table 1**)  Click here for additional data file
Genes (200): SLC28A2 IL18RAP IL12B SGMS2 TNFSF10 KCNMB2 SELE PCDH7 MXD1 SEMA4D CD14 SLC1A2 MEFV SLC31A2 CCL17 TACR1 SRI CCR7 RTP4 CD70 NMI SERPINE1 CXCL8 STAB1 PDE4B MARCO CXCL10 IL15RA IL7R LTA SCN1B AXL CD55 ADRM1 PDPN IL10 SCARF1 CD48 CYBB CSF3R RASGRP1 TLR3 HBEGF P2RY2 ITGA5 NFKB1 AQP9 HAS2 ACVR2A LYN ICAM4 F3 FZD5 BDKRB1 IRAK2 TNFSF9 ABCA1 CHST2 MSR1 HPN TLR1 ATP2A2 GNA15 GPR132 IL1A RHOG TIMP1 IL18 HIF1A IL1B LY6E CXCL6 OLR1 CSF1 PIK3R5 PVR ATP2C1 MMP14 IL2RB NLRP3 NOD2 SLC31A1 ADORA2B IL4R ICAM1 TNFAIP6 TNFRSF9 ADM PTPRE SPHK1 SELENOS VIP CXCL9 OSM LPAR1 PLAUR GABBR1 FPR1 IL18R1 CD69 IRF7 IL1R1 IRF1 CCL20 ACVR1B RNF144B IL15 PSEN1 KIF1B BEST1 PTAFR EIF2AK2 BST2 NDP CCL2 RIPK2 ICOSLG C3AR1 CCL24 ABI1 OPRK1 MET CD82 SLC11A2 ATP2B1 RELA LAMP3 KCNA3 ITGB3 ROS1 TNFRSF1B CD40 LCP2 ADGRE1 GNAI3 KCNJ2 CCRL2 AHR INHBA SLC7A1 TNFSF15 SELL APLNR IFNGR2 EREG IFNAR1 PTGER4 TAPBP NMUR1 CDKN1A SLAMF1 IL10RA CCL22 GP1BA BTG2 KLF6 CALCRL C5AR1 P2RX7 GCH1 CCL7 CCL5 CSF3 RGS16 EMP3 CLEC5A RAF1 PROK2 OSMR NPFFR2 GPR183 TACR3 LCK FFAR2 CXCR6 TPBG MYC CXCL11 NAMPT SLC7A2 SLC4A4 IFITM1 CMKLR1 DCBLD2 RGS1 CX3CL1 LDLR MEP1A ITGB8 GPC3 NFKBIA PTGIR HRH1 EBI3 IL6 PTGER2 EDN1 LIF P2RX4 TLR2
